Gene lists read by software from the paper's tables and supplementary files (Rummagene). Names were converted to human gene symbols, whatever the organism studied; row order is not kept.

Genes (26): C7 CALCA CLEC4G COLEC10 DEFA3 DEFA4 DEFA5 DEFA6 DMBT1 EXO1 FCN3 FOXJ1 IFNG IGLL5 IL13RA2 INS KLK7 NPY PDCD1 PGC SERPINB4 SPNS2 TAC1 TGFB2 TREM1 XCL1
Column: mmc5.docx-0-Gene
Caption: and it revealed that 7 of the 37 DEGs were significantly related to OS (**Table S5**)  Table S5Univariate Cox regression analysis of differentially expressed immune-related genes

Genes (25): C7 CALCA CLEC4G COLEC10 DEFA3 DEFA4 DEFA5 DEFA6 DMBT1 EXO1 FCN3 FOXJ1 IFNG IGLL5 IL13RA2 INS KLK7 NPY PGC SERPINB4 SPNS2 TAC1 TGFB2 TREM1 XCL1
Column: mmc4.docx-0-Gene
Caption: expressed between TP53WT and TP53MUT HCCs (FDR < 0.05 and |log2 FC| > 1) (**Table S4**)  Table S4Differentially expressed immune-related genes between TP53WT and TP53MUT HCCs

Paper: PMC6491941
